Paper: PMC4685312
Source: Rummagene, which extracts columns of genes from supplementary tables. Genes are given as human symbols even where the study used another organism, and not in the table's order.

Column: srep18388-s1.xlsx-Oliviero_Supplementary_Table_S1-Supplementary_Material
Caption: Supplementary Information
Genes (379): ECPAS, RB1CC1, KPNB1, PDAP1, ELP3, PDCD7, HOXA3, ABCF1, TUBB2B, TUBA1C, MTA3, RPS7, DNTTIP1, MRPS7, TENT2, PCMT1, UBR4, P3H1, SPOP, SINHCAF, SALL4, KPNA2, NT5DC2, TUBG1, KDM2B, CDC73, BPTF, DDB1, CCAR2, SAMD4B, EDF1, TRAPPC5, PSMD3, TMTC1, CCAR1, KHSRP, SALL2, POU5F1, PHC1, COPG1, CAD, ATP5F1A, MRPL47, LEMD3, CENPF, HNRNPDL, API5, FABP5, ZIC1, ZGPAT, RBM27, SUPT16H, PRKDC, ARID3A, TUBB3, SERPINH1, MDC1, TUBB4B, AK2, LSM14B, CDC5L, USP15, NSUN5, FHL3, INO80, ING1, PPP6C, TWF2, UPF1, MLF2, SOX21, SENP2, DPY30, BMI1, NOP58, NBN, SRRT, GCN1, HSPA8, SIPA1L2, TRIM33, SPEN, PCLO, KAT7, SAP130, NACA, TRIP13, MRPL23, ZNF157, TRIM75, ZNF467, FANCD2, RUNX3, GPS2, PPOX, SMAD4, ARID3B, GLUD1, ITM2B, TCERG1, TIA1, TP53BP1, CC2D2B, TUBGCP2, GTF3C2, MBD3, RBM17, RAD52, MAP7D1, USP34, DYNC1LI1, PSMB2, NDUFS7, TXNL4A, SALL1, RBBP5, RNF2, NAA50, SATB2, SYF2, PRRC1, DDX28, AKAP9, DCAF1, SENP6, HAL, GPATCH8, PPIB, TKT, TUBGCP4, PRPF3, PSMD13, MRPL37, TXN, ACACB, TOP1, SUZ12, ZCCHC3, CLIP1, ZNF281, POU1F1, SMARCC2, TCP1, RYBP, RPL38, MRPS22, ALYREF, TPP2, ZIC2, LUC7L, H2BC21, SALL3, ACOT9, NCAPD2, COPA, MCM2, SRP14, KCMF1, DPPA2, CRBN, SRP9, PRAM1, AP3D1, ING4, MRE11, PRDX3, DDX47, CDK2AP1, HNRNPH2, MRPS35, ARMCX1, EIF3D, SAP18, PPP2R3A, ZNF865, ELOC, RPRD1A, MRPS34, SIN3A, CFAP20, PCDH15, ZIC3, MAX, RESF1, RAD23B, HMGA2, ZBTB47, COLGALT1, COXFA4, GAPDH, BCLAF1, FANCI, PTPN12, ZNF609, PDE6A, TUBB, BAG2, HASPIN, ATG13, TUBB8, GARIN3, USP42, PRORP, RTCB, MRPS15, SKP1, SASS6, DNAAF2, ERCC8, SCAF11, L2HGDH, PCMTD2, VRTN, MCCC2, EP400, MRPS31, MSH6, C19orf53, RBBP7, ZNF524, UBR5, TCF20, ZBTB2, ANGEL2, PCGF2, PBRM1, CDAN1, SDF4, XRCC5, CDK12, CFL2, MRPS10, ERBB3, RRP12, MRPL49, PHB2, HDX, SIGLEC16, SMC3, PLD2, CS, PRC1, ANAPC4, CARD14, ATR, CHD7, DIDO1, EXOSC10, PPP2R5E, PRDM14, NSF, RPE, MRPL17, TRIM24, HSPA9, FASTKD5, KIF20B, ABHD16B, SMARCA1, RSL1D1, WT1, KDELR2, HLTF, DHX29, NDUFS8, SGF29, TPI1, DNAJA3, PAXIP1, HADHA, POLA2, ARID1B, PSIP1, CECR2, TFB2M, ARGLU1, TPR, PEG10, PDPR, IBTK, GANAB, PRCP, TUBA1A, PCGF1, FECH, IDH3G, GTF3C4, SMC4, KIF11, GTF3C3, LRRC41, DPPA4, COX5A, ITPR3, ING2, NANOG, HDHD5, TUBGCP3, MZT2B, IPO8, CCDC86, DDX24, DHCR24, MYPOP, PQBP1, EZH2, XPC, AMZ2, TRIM21, NDUFAF4, MUC16, ZIC5, SNRPB2, YAF2, BCORL1, PCMTD1, SPATA31G1, H1-5, H2AC11, RING1, SUGP1, SPECC1, C14orf93, AKAP8L, NDUFS2, DDX20, COPB1, FBXO11, LETMD1, CIRBP, PHC2, ILF2, POLE2, STAU1, HUWE1, CUL4A, MRPS6, MUTYH, CHMP4B, BCOR, TTI1, YEATS2, CBX2, JARID2, PDE4DIP, TUBB4A, PATZ1, MAGED1, TRMT10C, PSMD6, TIAL1, CHERP, RPL22, NCOR2, YEATS4, PTCD3, TRMT6, DEK, PSMD2, TRAF7, NDUFS3, TRMT61A, ERC1, SCML2, TSC2, SNRPA1, EMG1, HRG, TOR3A, PRPF38B, USP7, HMGA1, RPL22L1, NCAPD3, MRPL9, DNAJA2, INTS14, CAVIN1, MTA1
